Source: Rummagene, which extracts columns of genes from supplementary tables. Genes are given as human symbols even where the study used another organism, and not in the table's order.

Genes (439): ABCD1, ABCD3, ACACB, ACER2, ACTB, ACVR1, ACVR2A, ACYP2, ADAM10, ADAM17, ADH1A, ADH1C, ADH5, AGRN, AGTR1, AHCY, AIM2, AKAP1, AKR1B10, AKT1, ALDH2, ALYREF, AMPD3, AMY2A, AP2M1, APLNR, ARAP3, ARNT, ARPC1B, ATIC, ATP2B4, ATP6V1B1, ATP6V1C1, ATR, AURKA, AURKB, BAK1, BAX, BCAR1, BCL11A, BCL2, BCL2L1, BIRC5, BLM, BMP2, BOP1, BRAF, BRCA2, BRMS1, BTC, BUB1, BUB1B, BUB3, BYSL, C1QBP, CAD, CALM1, CANT1, CAPN1, CAPN2, CARD10, CASP3, CASP4, CASP5, CASP7, CBX3, CBX7, CCL17, CCL24, CCL27, CCL5, CCNA2, CCNB1, CCNB2, CCND1, CCND2, CCNE1, CCT2, CCT3, CCT5, CCT6A, CCT7, CD38, CD47, CDC20, CDC25A, CDC25B, CDC25C, CDC37, CDC45, CDC6, CDC7, CDCA5, CDK1, CDK4, CDK6, CDKN2A, CENPA, CENPF, CENPH, CENPS, CENPX, CERS6, CFL1, CGAS, CHAF1B, CHEK1, CHL1, CHRM1, CHRNB2, CISH, CKS1B, CLEC1B, CLEC7A, CLSPN, COL1A1, COL3A1, COL4A1, COLGALT2, COPA, COPS5, COPS7A, CRBN, CSK, CTBP1, CTPS1, CUL1, CXCL13, CXCL2, CYBA, CYP21A2, CYP24A1, CYP27B1, CYP2C19, CYP3A4, CYP3A5, DAG1, DAXX, DBF4, DCN, DDX23, DEFB103A, DKC1, DLG4, DNA2, DNAJA1, DNAJC9, DNMT1, DNMT3B, DPF2, DTL, DVL1, DVL3, DYNC2LI1, E2F3, E2F4, EAF2, EDNRA, EFNB1, EFTUD2, EGF, EGLN3, EIF2AK2, EIF2S1, EIF3B, EIF6, ELOC, EMB, EML4, ENO1, EPRS1, ERBB2, ERBB3, ERBB4, ERCC6L, ERO1A, ESR1, EXO1, EXOSC2, EXOSC3, EXOSC9, EXT1, FAAP24, FADD, FANCD2, FANCI, FBLIM1, FCGR1A, FCGR3A, FGF22, FGFR2, FHL1, FHOD1, FLNA, FLOT1, FLT1, FN1, FOS, FOSB, FOXA1, FOXM1, GAB2, GALNT2, GALNT3, GAPDH, GHR, GINS1, GIT1, GLS2, GP1BA, GPAT4, GPX2, GPX7, GPX8, GRB10, GRB2, GRIA3, GRIN2A, GTF2E2, GTF2H3, H2AC18, H2AC4, H2AX, H2AZ1, H2BC12, H2BC14, H3C1, H3C10, H3C11, H3C12, H3C13, H3C14, H3C2, H3C3, HDAC1, HIF1A, HPRT1, HSD11B1, HSPA8, HSPB2, HUS1, IARS1, ID1, IDO1, IFIT1, IFNAR2, IFNGR1, IKBKG, IL13RA1, IL1A, IL22RA1, IL23A, IL2RA, IL36R, IL4R, IL6, INHBA, IRS2, ISG15, ITGA1, ITGA3, ITGA4, ITGA6, ITGAV, ITGB1, ITGB4, ITGB6, IVL, JAG1, JAK2, JAK3, KARS1, KCNMA1, KDR, KIT, KLRC1, KPNA2, KPNB1, KRT14, KYNU, LAMC1, LIF, LIFR, LIG4, LRIG1, LRP8, LRRC8A, LSM1, LSM2, LSM4, LTBP1, LYN, MAD2L2, MAGI2, MAML2, MAML3, MAOA, MAP3K5, MAPK11, MAPK12, MAPRE1, MARS1, MCM10, MCM2, MCM3, MCM4, MCM5, MCM6, MCM7, MED10, MET, MLXIPL, MME, MMP1, MMP10, MMP14, MMP3, MMP9, MORF4L1, MRGBP, MRPS22, MRPS23, MRTO4, MSN, MYH11, MYH14, NAF1, NCAPG2, NCOA1, NHP2, NME1, NOL11, NOP10, NOP56, NOTCH1, NRAS, NRCAM, NRIP1, NTRK3, NUP50, OAS2, P4HA2, PALB2, PARP1, PCGF1, PCNA, PDGFB, PGR, PIAS1, PIK3C2B, PIK3CD, PIK3R1, PIK3R2, PIN1, PKM, PLCB4, PLOD1, PLOD2, PML, PNP, POLD1, POLD2, POLR3A, POLR3H, POMP, PORCN, POU2F2, PPARG, PPARGC1A, PPP4C, PRKDC, PRMT5, PRPF4, PSMA6, PSMA7, PSMB10, PTPN1, PTPN2, PXN, RAB10, RAB8A, RAD9A, RALA, RALB, RALGDS, RAN, RAP1B, RARA, RB1, RBM10, RDX, RMI1, RNF2, RORA, RPA3, RPN2, RRM2, S100A8, SEC61A1, SF3B4, SFN, SHC1, SIRPA, SKA1, SLC2A1, SLC3A2, SLC8A1, SMAD6, SMAD7, SMARCA2, SMARCB1, SNAP23, SNRNP40, SNRPB, SNRPD1, SNRPF, SRC, SWSAP1, SYK, TARBP2, TDO2, TEAD1, TEC, TGFB1, TGFB3, TIMELESS, TIPIN, TNFRSF10D, TYMP, UBA1, UBE2C, ULBP2, UTP14A, UTP4, XPC, XRCC4, YWHAG, YWHAH, YWHAQ
Column: Supplementary_Data2.xlsx-Sheet1-Table_SI_Protein-protein_interaction_network_formed_by_differentially_expressed_genes

Genes (451): ABCD3, ACVR2A, ADAM17, ADH1C, ALDH2, ALDH6A1, AP4M1, ARPC1B, ARPC3, ATIC, ATP6V1C1, ATP6V1C2, BAX, BCL2, BCL2L1, BIRC5, BLM, BMP2, BMP6, BNIP3, BUB1B, BUB3, CALM1, CANT1, CAPN1, CAPN2, CASP3, CASP5, CASP7, CCL5, CCNB2, CCND2, CCT3, CCT5, CCT6A, CCT7, CDC20, CDC25A, CDC25B, CDC25C, CDC37, CDC6, CDC7, CDCA8, CDK1, CDK4, CDK6, CDKN2A, CEBPA, CENPF, CENPH, CENPS, CENPX, CERS6, CFL1, CHEK1, CHEK2, CKS1B, CLSPN, COL3A1, COL4A2, COPB2, COPS7A, CREM, CSNK1A1, CUL1, CXCL2, CXCR1, CXCR5, CYP27B1, CYP2R1, CYP3A4, CYP3A5, DAG1, DBF4, DDX39A, DEFB4A, DLG4, DMD, DNAJC9, DNMT1, DNMT3B, DTL, DVL3, DYNC2I2, E2F3, EEF2K, EFTUD2, EIF2S1, EIF3B, EIF4G1, EIF6, ELOC, ENAH, EPHB4, EPHB6, ERBB2, ERBB3, ERBB4, ESR1, EXO1, EXOSC3, EXOSC9, EXT2, F12, FAAP24, FADD, FANCD2, FANCI, FGFR2, FLNA, FN1, FOS, FOSB, GAPDH, GATA3, GINS1, GLS2, GLUL, GNA12, GNB4, GP1BA, GPD1L, GPX7, GPX8, GRB2, GRIN2A, GSDMD, GSTA3, GSTM5, GSTO1, GSTO2, GSTP1, GTF2H3, H2AC18, H2AC4, H2BC12, H2BC14, H2BC15, H3C1, H3C10, H3C11, H3C12, H3C13, H3C14, H3C2, H3C3, HDAC1, HIF1A, HJURP, HPGDS, HPRT1, HSD11B1, HSD11B2, HSD17B1, HSPA8, HSPH1, HUS1, IARS1, IFIT1, IFIT3, IFNGR1, IKBKG, IL1A, IL1R2, IL24, IL36G, IL4R, INHBA, IRAK1, IRS2, ITGA3, ITGA4, ITGAV, ITGB1, ITGB4, ITGB6, JAK2, JAK3, KARS1, KAT6A, KCNN3, KDR, KIT, KLRD1, KMT2E, KPNB1, KRT5, KYNU, LAMA1, LAMC1, LBR, LIFR, LIMK1, LLGL1, LPAR3, LRAT, LRP4, LRRC8D, LSM2, LSM4, LYN, MACROH2A1, MAD2L2, MAML3, MAOA, MAP1A, MAP3K14, MAP3K5, MAPK11, MAPK12, MAPKAPK2, MARS1, MCM10, MCM2, MCM3, MCM4, MCM5, MCM6, MCM7, MED10, MED28, MET, MMP3, MMP9, MORF4L1, MRGBP, MRPS23, MRPS34, MRTO4, MSN, MTHFD1, MYBL2, MYH11, MYH14, MYH9, MYO10, NAF1, NCAPH2, NCK2, NCOA1, NEFH, NEFL, NEK2, NHERF1, NHP2, NID1, NME1, NOP10, NOP2, NOP56, NOTCH1, NOTCH2, NOXO1, NR3C2, NR4A1, NRAS, NRIP1, NRP2, NSD2, NTRK3, OAS3, P2RX7, PALB2, PARK7, PARP1, PAX3, PCGF1, PCNA, PDE3A, PDGFB, PDIA6, PDPN, PFN1, PGF, PGK1, PGR, PHLPP1, PIK3CD, PIK3R1, PIK3R2, PKM, PLEC, PLK1, PLOD1, PLOD2, PLOD3, PML, PNP, PNPT1, POLD1, POLD2, POLD4, POLR3H, POLR3K, POU2F3, PPARG, PPARGC1A, PPARGC1B, PPM1B, PPP4R1, PRKCQ, PRKDC, PRKN, PRNP, PRPF4, PSMA6, PSMA7, PSMB10, PSMB8, PTEN, PTHLH, PTPN1, PTPN2, PTTG1, PXN, PYCR1, PYGM, RABIF, RAD21, RAD51, RAD9A, RALB, RALGDS, RAN, RAP1B, RARA, RARS1, RASGRP3, RB1, RDX, RELN, REV3L, RFC4, RMI1, RNF144A, RNF2, RNF7, RORA, RORC, RPA3, RPS6KA1, RRAS2, RRM2, RRM2B, RRS1, RUNX2, RUVBL1, S100A9, SEC61A1, SEM1, SF3B4, SFN, SHARPIN, SHC1, SHROOM3, SIRPA, SIRT1, SIRT7, SIVA1, SKA1, SKA2, SKP2, SLC16A1, SLC16A7, SLC2A4, SLC7A11, SLC7A5, SLC7A8, SLC8A3, SMAD7, SMARCA2, SMARCB1, SMARCD1, SNRNP40, SNRPB, SNRPD1, SNRPF, SORBS1, SORD, SPHK1, SPP1, SPTBN2, SRC, SSRP1, ST6GALNAC1, STAT2, STT3A, STX1A, SWSAP1, SYK, SYNE1, TDO2, TEAD4, TFDP1, TGFA, TGFB1, TGFB3, TGFBR1, TGM1, THRB, TIMELESS, TIPIN, TMSB4X, TNC, TNFSF10, TNXB, TPH1, TPI1, TPX2, TRADD, TREM2, TRIM24, TRIM33, TRIP13, TUBB, TXN, TYMP, U2AF2, UBE2C, UBE2D2, UBE2S, UBE2T, UGT1A6, UHRF1, ULBP3, UMPS, UTP14A, UTP4, UTP6, VAV2, VBP1, VEGFC, WDHD1, WNT10B, WNT5A, WNT7A, WNT9A, WRAP53, XPC, XPO5, XPOT, XRCC4, XRCC6, YARS1, YES1, YWHAG, YWHAH, YWHAQ, YWHAZ, ZBTB16
Column: Supplementary_Data2.xlsx-Sheet1-Unnamed_1

Paper: PMC13631634
